Paper: PMC9899939
Gene lists read by software from the paper's tables and supplementary files (Rummagene). Names were converted to human gene symbols, whatever the organism studied; row order is not kept.

Column: jvs-24-e13-s001.xls-jvs-24-e13-s001-Supplementary_Table_1_Primer_sequences_used_for_quantitative_real-time_polymerase_chain_reaction
Caption: Strand cDNA Synthesis Kit (Invitrogen, USA). The primers design was performed using Primer-BLAST (http://www.ncbi.nlm.nih.gov/tools/primer-blast/) (**Supplementary Table 1**)  Supplementary Table 1Primer sequences used for quantitative real-time polymerase chain reaction
Genes (10): CCL5 GAPDH IKBKE IRF7 JAK1 RIPK1 STAT2 TAB1 TAB3 TLR3
